Source: Rummagene, which extracts columns of genes from supplementary tables. Genes are given as human symbols even where the study used another organism, and not in the table's order.

Genes (13): APCS CFB F10 COLEC11 FCN1 C6 CD55 C5 COLEC12 CRP C1R C2 F2
Column: 12265_2017_Article_9755.nxml--Gene_symbol
Caption: To determine if RVX-**2**  RVX-208 decreases the abundance of complement components and regulators in CVD patients from ASSURE IIb trialC5CRPC6COLEC11C8A C8B C8GSerpinG1C2APCSC5 C6COLEC12F10CD55CFBF2FCN1C1R

Paper: PMC5585290
